Paper: PMC4578944
Source: Rummagene, which extracts columns of genes from supplementary tables. Genes are given as human symbols even where the study used another organism, and not in the table's order.

Column: pcbi.1004504.s001.docx-1-Molecule
Caption: directions of fold change were exactly the same between these two time points (see **S1 Text**)  Additional analyses.Provides additional analyses on (1) Four different MCF-7 E2 vs. Control public datasets used to build the MCF-7 ER network, (2) Literature support for regulatory nodes in the MCF-7 ER network, (3) Comparison of MCF-7 ER network with random networks.(DOCX)  Click here for additional data file
Genes (113): AFF4, AR, ARNT, ASCL1, ATF2, ATF3, ATF4, BATF, BCLAF1, BHLHE40, BRCA1, CDKN1A, CEBPA, CEBPZ, CHD2, CREB1, CREB3L1, CXCL12, E2F1, E2F2, E2F3, E2F6, E4F1, EGR1, EGR3, ELF1, ELK4, ESR1, ESRRA, ETS2, EZH2, FOS, FOXA1, FOXC2, FOXE3, FOXN2, GABPA, GABPB1, GATA2, GATA3, GATA4, GRHL3, GTF2F1, HBP1, HDAC2, HES1, HEY2, HIF1A, HMGB1, HNRNPD, HSF2, ILF3, IRF1, IRF2, JUN, JUNB, KLF10, KLF11, LMO2, MAFF, MAFG, MAFK, MEF2C, MEIS2, MXD4, MYB, MYBL1, MYC, NAA15, NCOA3, NFAT5, NFYA, NME2, NR1H3, PARP1, PBX3, PGR, PPARA, PURB, RAD21, REL, RFX5, RUNX3, RXRA, RXRB, SIM1, SMAD3, SMAD7, SMARCC1, SMC3, SOX3, SOX9, SP3, SREBF1, SRF, STAT2, STAT3, TAF1, TCERG1, TCF7L2, TFAP2C, THAP1, TMEM229A, TP53, TP63, USF1, USF2, WRNIP1, YBX1, ZBTB33, ZBTB4, ZNF143, ZNF367
